Gene lists read by software from the paper's tables and supplementary files (Rummagene). Names were converted to human gene symbols, whatever the organism studied; row order is not kept.

Genes (9): CCK, LGR4, TTN, ESRRB, NUP205, S100A1, MIB2, WWOX, NCOR2
Column: 40246_2022_Article_405.nxml--Gene
Caption: DNA in 9 genes to confirm the WES results. These genes are chosen from **4**  The allele frequency of genetic markers identified in the validation cohortMIB2S100A1TTNCCKNUP205LGR4NCOR2ESRRBWWOX

Paper: PMC9450445
